Paper: PMC12883827
Gene lists read by software from the paper's tables and supplementary files (Rummagene). Names were converted to human gene symbols, whatever the organism studied; row order is not kept.

Column: fnhum-20-1721827.nxml-Table_3-Biomarker
Genes (7): CRP, ICAM1, IL6, NEFL, NR3C2, POMC, S100B
